Gene lists read by software from the paper's tables and supplementary files (Rummagene). Names were converted to human gene symbols, whatever the organism studied; row order is not kept.

Genes (10): CD27, CD28, CD58, CD70, CD74, CD80, CD86, CTLA4, HLA-A, RGMB
Column: WJGO-12-1255.nxml--Unnamed_0
Caption: PD-1/PD-L1/PD-L2 expression and these important immune checkpoints. As shown in Figure 5 and Table **3**  Correlation analysis for immune checkpoints and programmed death 1/programmed death ligand 1/programmed death ligand 2CD28CD80CD86CTLA4RGMBCD58CD27CD70HLA-ACD74

Paper: PMC7667459
